Source: Rummagene, which extracts columns of genes from supplementary tables. Genes are given as human symbols even where the study used another organism, and not in the table's order.

Genes (203): ABCG1, ACTL10, ADAD2, AGAP6, AGAP9, AKR1E2, ANKLE1, ANKRD11, ANKRD26, ANKRD31, ANKRD65, ARHGAP24, ARL6IP4, BFSP1, BORCS5, C10orf90, C16orf46, C8orf88, CABP7, CABYR, CADM2, CALCOCO1, CALHM1, CCDC78, CD22, CDH20, CDYL2, CENATAC, CHAF1A, CHRNB2, CIDEB, CLCA4, CLVS2, COL26A1, COL9A2, CORT, CPNE5, CPT1C, CRTAC1, CTNNA3, CTXND1, CYB5R2, CYP7B1, DAPK2, DCTN1, DDX24, DENND4B, DHDH, DHRS9, DLX6, DNAAF11, DOHH, DPYSL4, EIF4G3, ENPP7, EPHA6, EPHX1, EPM2AIP1, FAM90A1, FARP1, FBXL14, FN3K, FOXH1, FOXO4, FOXO6, FOXRED1, FRA10AC1, GABPB2, GABRA3, GIT1, GJB1, GKAP1, GLIPR1L1, GLRA3, GOLGA8N, GPIHBP1, GPR143, GPR17, GPR63, GRAMD2A, GRID1, HAS1, HDGFL3, HEATR5B, HHIPL1, HIPK4, HK1, HS6ST2, ICA1L, IL1RAPL2, KCNA3, KCNS1, KCNS2, KLHL34, LASP1NB, LCN12, LHFPL5, LIAT1, LOC728392, LPAR3, MACROH2A2, MAP4, MAP7D1, MARF1, MATCAP1, MCF2L2, MGMT, MICOS10, MON1A, MTFR1L, MTX2, MUC6, MYL3, MYOM2, NDN, NDUFS1, NEK10, NOVA2, NPDC1, NPIPA1, NPIPB15, NSF, NSUN6, OCA2, OTUD5, PACSIN3, PARP6, PCBP3, PCDHB15, PCDHB4, PCDHGA9, PCYT1B, PGBD4, PJVK, PKDCC, PLAAT3, PLEKHB1, PLPPR2, POLR2J2, POU6F2, PPL, PPP1R14A, PPP1R26, PPP2R2D, PPP2R5D, PTGES2, QTMAN, RABGGTA, RANBP3L, RAPGEF3, RBP7, RERGL, RFPL1, RGS9, RNF130, RNPC3, RTL8C, RTP5, SART1, SEMA6B, SERPINE2, SFTPD, SGCD, SH3RF3, SIMC1, SLC13A5, SLC4A10, SLCO1A2, SMAP2, SNX22, SSC5D, ST8SIA5, STARD9, STK16, SVIP, SYT14, SYT16, SYTL2, TBC1D13, TBC1D17, TCFL5, TCP11L1, TEDC1, TFAP2E, TNNT1, TPPP3, TRIM41, TRPC5, TSC22D1, TTC33, TTLL11, TTYH2, TUNAR, USH1C, USP43, USP54, WDR13, YJU2B, ZDHHC11, ZNF595, ZNF697, ZNF808, ZSWIM9
Column: 41420_2022_1035_MOESM2_ESM.xls-Table_S1-GSE104291
Caption: genes respectively (Fig. 3A–C). After intersection, 141 candidate genes were obtained (Fig. 3D, Table **S1**)  Table S1

Genes (9): BTBD2, DNAJC7, IDI1, MBOAT7, MMP17, MPPED2, PIK3IP1, RTF1, TERF1
Column: 41420_2022_1035_MOESM2_ESM.xls-Table_S1-starBase_GSE12657
Caption: genes respectively (Fig. 3A–C). After intersection, 141 candidate genes were obtained (Fig. 3D, Table **S1**)  Table S1

Genes (42): ADRB1, AGAP2, ALKBH6, ATG13, ATXN7L3, B4GALNT1, BCAS3, CISD1, CLUH, CRYL1, DCUN1D2, DUSP2, EGFL7, EPDR1, FBXO16, FLYWCH1, GAS6, GDAP1L1, GPRIN1, GRIP1, KCNC3, KHK, KLHL26, MAPDA, MESP1, NAGPA, NATD1, NT5DC3, PLA1A, PRDM11, RNF157, RSKR, SDS, SH3GLB2, SYNGAP1, TAFA4, TP53I11, UNC119, VASN, ZBTB46, ZC3H7B, ZFYVE21
Column: 41420_2022_1035_MOESM2_ESM.xls-Table_S1-starBase_GSE50161
Caption: genes respectively (Fig. 3A–C). After intersection, 141 candidate genes were obtained (Fig. 3D, Table **S1**)  Table S1

Genes (14): AGAP3, ARRB1, BRI3BP, C1orf198, FAM168B, GAK, HMG20A, HOMER2, MRPS9, POLR3A, RABL6, RNF44, SHISA9, TP53BP1
Column: 41420_2022_1035_MOESM2_ESM.xls-Table_S1-starBase_GSE104291
Caption: genes respectively (Fig. 3A–C). After intersection, 141 candidate genes were obtained (Fig. 3D, Table **S1**)  Table S1

Genes (38): ACTC1, ANKMY2, ANXA7, APOD, ASIC1, ASTN1, ATP2A2, CA7, CEP68, CHRDL1, DCLK1, DGKG, EIF4E, FAM110B, FBLN2, GDI1, GRIA3, ISLR, KIFAP3, PDZD2, PITPNB, RAB11B, RFK, RNF11, RNF187, RPRD2, RTN4, SCAMP1, SREBF2, STAM, SUSD5, TEK, TNK2, TNR, TOX, TPD52, VDAC2, ZMIZ2
Column: 41420_2022_1035_MOESM2_ESM.xls-Table_S1-mirDIP_GSE12657
Caption: genes respectively (Fig. 3A–C). After intersection, 141 candidate genes were obtained (Fig. 3D, Table **S1**)  Table S1

Genes (158): ABCA3, ABCC5, ACO2, ADAMTS18, ADAP1, ADCY9, ALDH1L1, ALDH8A1, AMER3, ANK1, ANKRD27, AQP4, ARHGAP10, ARHGAP30, ARL6, ASPHD2, ATG2B, BEND4, BRMS1L, CADPS2, CBFA2T2, CCDC186, CCDC68, CLIC5, CLYBL, CNTN5, COL24A1, CPLX3, CRHR1, CSDC2, CSMD3, DAGLA, DKK2, DOCK4, DTX4, EIF1AY, EPHA7, ESRRG, FAM110C, FAM131B, FAM133A, FAM241A, FAM78B, FAT2, FAT3, FGF14, GPALPP1, GRIA4, GRIK2, HRH3, IGF1, IGSF10, INPP5J, INSM2, ISLR2, KAZN, KIT, KLHL1, KNDC1, L3MBTL1, LANCL3, LIX1, LMBRD2, LYPD6, MAP3K3, MARK4, MAST4, MCU, MDGA1, MEGF8, MID2, MLIP, MMAA, MOCS1, MPP3, MZT1, NFASC, NLGN4Y, NOL4, NOS1, NPR1, NTNG1, OGN, OPRK1, PABIR1, PAX6, PCDH19, PDE1C, PDK3, PER3, PLA2G4C, PLAGL1, PLEKHM3, PLXNA4, PNMA3, POLN, PPM1A, PPP2R2B, PRKG1, PTEN, PTHLH, PTPRB, PTPRO, PURG, RALGAPA1, RASL10B, RELCH, RERE, RGS6, RNF6, RPP25, SAMD5, SEC31B, SEPTIN3, SEPTIN4, SEPTIN6, SERGEF, SH2D3C, SHISA6, SLC24A3, SLC26A8, SLC35F4, SLC6A11, SLC8A3, SLITRK3, SMIM8, SMPD3, STARD4, STK38L, STS, STX3, SYNPO2, SYT2, TBC1D25, TCAP, TENM4, TENT4B, TESK2, THNSL2, TLL2, TMEM121B, TMEM91, TNFRSF25, TRIM3, TRIM46, UNC5C, UNC79, UPP2, USP2, USP9Y, WIPF3, YPEL5, ZBTB22, ZFYVE28, ZNF280B, ZNF385D, ZNF488, ZNF667
Column: 41420_2022_1035_MOESM2_ESM.xls-Table_S1-mirDIP_GSE50161
Caption: genes respectively (Fig. 3A–C). After intersection, 141 candidate genes were obtained (Fig. 3D, Table **S1**)  Table S1

Genes (59): ACTN2, AFAP1L2, AFF2, ANKRD13B, ANKRD30B, ANKRD36, ANKRD36B, ARPP21, ARX, ATPAF1, CCDC7, DCUN1D5, DGKI, DKK3, DLX1, ENDOU, FAXDC2, FGF1, FRS3, GNL1, GNPTAB, GPR75, GRIN2B, GRIN3A, HDAC4, HERC2, INTU, ITSN1, KBTBD12, KCNA4, KCNH5, LRRC4C, LSAMP, MAP2K6, MGRN1, MTUS1, NCAM1, NETO1, NME9, NMUR2, NUP93, PADI2, POPDC3, PXK, RB1CC1, RNF128, RS1, SASH1, SEMA3D, SEMA3E, SH3TC2, SLC3A1, SYN3, TMEM132B, TRPC1, UBE3A, ZNF25, ZNF483, ZNF706
Column: 41420_2022_1035_MOESM2_ESM.xls-Table_S1-mirDIP_GSE104291
Caption: genes respectively (Fig. 3A–C). After intersection, 141 candidate genes were obtained (Fig. 3D, Table **S1**)  Table S1

Genes (88): ABCA2, ACADSB, ADAM23, ALDH1A1, ANAPC15, AP3M2, AP4S1, APBB1, ARHGAP33, ATP6V1D, AUH, CAMK1, CCDC28A, CCDC85B, CDK5, CDKN2D, CKB, COX7A1, CRABP1, CRELD1, CRLF1, CTSF, CUX2, DEAF1, DIO2, DSTYK, EEF1A2, EML2, ENTPD3, FBXO9, FMNL1, FRY, GABRB1, GDF10, GLS2, GRIN2C, HCN2, HEPH, HPRT1, HSPB3, HTR2C, IL12RB2, INPP5F, ITIH2, KIFBP, LDB2, LPCAT4, LY6E, LY6H, MAP3K10, MAST1, MATK, ME1, MYH11, NACAD, NECAB3, NME5, NMT2, NSG1, PAFAH1B1, PDE4A, PIN1, PITRM1, PLD3, PNPLA4, PPEF1, PPFIA3, PPP2R5B, PTPRN, PTPRR, REEP2, REEP5, RGS20, RIT2, RPH3A, SBF1, SCN1B, SEZ6L, SIN3B, SLC1A1, SLC2A3, SPTBN2, STOML1, SUCLA2, TPMT, WBP4, YWHAH, ZNF91
Column: 41420_2022_1035_MOESM2_ESM.xls-Table_S1-GSE12657_GSE50161
Caption: genes respectively (Fig. 3A–C). After intersection, 141 candidate genes were obtained (Fig. 3D, Table **S1**)  Table S1

Genes (29): ANXA11, AP1S1, ARL3, ATP6V0C, BEX4, BRINP2, CALM1, CNP, DZIP3, ELK1, FDFT1, FLRT1, GLUD1, GNAO1, IDH3A, IPO13, KLK7, MAPK3, MYRF, NDUFB8, PLLP, PRNP, SHOC2, SNAPC5, SOX10, SYT17, TLE5, UPF2, YWHAZ
Column: 41420_2022_1035_MOESM2_ESM.xls-Table_S1-GSE12657_GSE104291
Caption: genes respectively (Fig. 3A–C). After intersection, 141 candidate genes were obtained (Fig. 3D, Table **S1**)  Table S1

Genes (337): ABCC8, ABO, ACSL6, ACTR3B, ADAMTS8, ADCY5, ADGRA1, ADHFE1, ADRA2A, ADRA2C, AIFM3, AK5, AMN1, ANKRD29, ANKRD33B, ANKRD34A, ANXA3, APBA1, ARFGEF3, ARHGAP23, ASRGL1, ATCAY, ATL1, AVPI1, AZIN2, B3GAT1, BCAS4, BEGAIN, BEX1, BEX2, BEX5, BICDL1, BTBD9, C15orf61, C2CD4C, C3orf80, CABLES1, CACNA2D2, CACNG8, CALN1, CAMK2N1, CAMK2N2, CAMKV, CARNS1, CASKIN1, CAVIN2, CBLN1, CBLN2, CCDC177, CCDC184, CDH9, CDK5R2, CDKL2, CELF4, CELF5, CELF6, CEP126, CEP15, CES4A, CHCHD6, CLMN, CNDP1, CNNM1, CNTN3, CNTN4, CNTNAP4, CNTNAP5, CPLX1, CPNE9, CSRNP3, CSRP1, CYP46A1, CYS1, DACT3, DDX25, DHRS11, DTX1, DUSP26, DVL1, EGR4, EMX2, ENHO, EPCAM, EPOP, ERMN, ETNPPL, FA2H, FABP3, FAM124A, FAM13C, FAM171B, FAM174B, FAM228A, FBLL1, FBXO2, FBXO44, FEZF2, FGF13, FHOD3, FSD1L, GABRA4, GABRG1, GALNT17, GALNT9, GATB, GJB6, GLT1D1, GNAL, GNG3, GPR22, GPR27, GPR62, GRIPAP1, GRK3, GSTM5, GSTO2, HCN1, HDAC11, HECW1, HHATL, HID1, HMOX2, HS3ST2, HS3ST4, HSD17B6, IGSF8, IL17D, IL1RAPL1, INSYN1, JAG2, JAKMIP1, JAKMIP3, JPH3, KCNA2, KCNC1, KCNIP2, KCNQ3, KCNV1, KCTD13, KHDRBS2, KIFC2, KIRREL3, KLC2, KLHL32, LAMP5, LARP6, LGI3, LGI4, LHX6, LIN7B, LINGO1, LINGO2, LMO7, LMTK3, LNP1, LRFN1, LRP11, LRRC20, LRRTM1, LYNX1, LYPD8, LYSMD2, MAGEE1, MAP7, MGAT4C, MIGA1, MINAR1, MPHOSPH8, MRAP2, MSRB2, MYPOP, NBL1, NDRG2, NEXMIF, NGEF, NICN1, NIPSNAP3B, NKAIN2, NOXA1, NPM2, NRG3, NRSN1, NRSN2, NSG2, NT5DC1, NTN4, NTNG2, NWD2, NYAP1, OGDHL, OPALIN, OTUD7A, P2RX5, PACSIN1, PANX2, PAQR6, PAQR8, PARD6A, PCNX2, PCP4L1, PCSK1N, PDZD4, PHACTR3, PHYHIPL, PI4KA, PIANP, PITPNM3, PLCB4, PLCL1, PLCXD2, PNMA6A, PNMA8A, PNMA8B, PNMT, PPM1L, PPP1R1B, PPP1R3E, PPP1R3F, PPP1R9B, PRICKLE1, PRKCQ, PRPH2, PRR18, PRRT2, PRRT3, PTPN4, PTPN5, PTPRM, PYGM, RAB26, RAB27B, RAB3C, RAB9B, RAI2, RAPGEFL1, RASGRF2, RASL11B, RBFOX3, RBM11, RBM24, RFPL3, RGS7BP, RIPOR1, RNF43, ROGDI, RPRML, RPS6KA6, RTN3, RTN4RL1, RUSC1, S1PR5, SCN4B, SCN8A, SELENBP1, SEMA3G, SEMA4A, SERTM1, SEZ6L2, SGSM1, SH2D5, SHANK1, SHTN1, SIGIRR, SLC1A6, SLC22A15, SLC25A12, SLC25A18, SLC25A23, SLC25A27, SLC2A12, SLC2A13, SLC32A1, SLC39A12, SLC45A4, SLC48A1, SLC60A1, SLC6A13, SLITRK2, SMPX, SNTA1, SORCS2, SPHKAP, SPTB, SPX, SRRM4, SSBP3, ST6GAL2, ST6GALNAC5, STK32C, STMN4, SULT1A1, SUSD4, SVOP, SYN1, SYNDIG1, SYTL5, TAC3, TAFA1, TAFA2, TAFA5, TAMALIN, TCEAL2, TCEAL7, TDRD9, TESPA1, THEMIS, TMCC2, TMEM125, TMEM132D, TMEM144, TMEM151A, TMEM200A, TMEM235, TMEM268, TMEM35A, TMEM59L, TMEM8B, TPD52L1, TRHDE, TSR2, TTC7B, TTC9B, TTLL7, TUBG2, UBE2QL1, UNC5A, USP27X, VAMP1, VXN, WFDC1, YPEL4, ZCCHC12, ZDHHC22, ZFPM2, ZFYVE27, ZMAT4, ZNF575
Column: 41420_2022_1035_MOESM2_ESM.xls-Table_S1-GSE50161_GSE104291
Caption: genes respectively (Fig. 3A–C). After intersection, 141 candidate genes were obtained (Fig. 3D, Table **S1**)  Table S1

Genes (49): ABI2, AP2B1, ARNT2, ARPP19, ASB1, CAMTA1, CRTC1, DMXL2, DZIP1, ERBB3, FAM20B, FASN, FEM1B, G3BP2, GNAQ, GPI, GRB2, HMGCR, HMGCS1, IRAG2, KIF3B, MAPK1, MMD, MTSS2, NF2, OGA, PDS5B, PEBP1, PIK3R1, PKIA, PRKCA, PRKCD, PRPF19, PTGER3, RNF19B, RNF41, RNMT, S1PR1, SERINC3, SGMS1, SLC4A7, SRD5A1, SRPK2, UGT8, VPS13D, WDR37, YWHAB, ZDHHC17, ZDHHC3
Column: 41420_2022_1035_MOESM2_ESM.xls-Table_S1-starBase_mirDIP_GSE12657
Caption: genes respectively (Fig. 3A–C). After intersection, 141 candidate genes were obtained (Fig. 3D, Table **S1**)  Table S1

Genes (162): AACS, ABHD6, AHNAK2, ALDH4A1, ALS2, AQP11, ARL4D, ATOH7, ATXN1, B3GAT2, BBS7, BMAL1, BRPF3, BRWD1, C2CD2L, C8orf34, CCDC149, CCDC85C, CCM2, CCNA1, CCSAP, CCSER1, CD55, CDC42BPA, CEMIP, CFAP263, CNNM2, CORO2B, CPNE8, CTH, CYB561, DDX3Y, DIPK1A, DIRAS1, DNAJC12, DTNA, EFNA3, EIF5A2, ELOVL7, ENOX1, ENPP5, EXPH5, FAM167A, FAM81A, FBXL15, FBXL18, FBXL20, FBXO31, FBXO33, FBXO34, FHIP2A, FOXP2, FOXP4, FRAS1, FREM3, GATA2, GATAD2B, GCC2, GLCE, GNG13, GOT2, GPAT2, GPD1L, GREM2, HDHD3, HINT3, HIVEP3, ICAM2, INTS6, KCTD2, KITLG, KLC1, KLHL29, LIN7A, LRP8, LSM11, LUZP1, LYSMD4, MAFK, MAGI3, MAP3K12, MAPKBP1, MECP2, MGAT3, MGAT4A, MICU1, MOB3B, MRTFA, MTMR7, MYLIP, MYO9A, N4BP2L1, NCALD, NCOA7, NEURL4, NPAS2, NR1D2, NRG1, OSBPL2, OTUD3, PDE10A, PDE4D, PDE7B, PDK4, PHACTR2, PITHD1, PLEKHA6, PLEKHH1, PLS1, PPARA, PPARGC1A, PPARGC1B, PRKAA2, PRRG1, RAB11FIP1, RAB39B, RAB40C, RGS17, ROBO2, RORA, RORB, RPS6KA4, RPS6KL1, RRAS2, RUFY3, SBK1, SBNO1, SEMA7A, SESN1, SLC16A14, SLC16A7, SLC7A2, SLCO4A1, SNX10, SOBP, SORL1, SPTLC2, SS18L1, STPG1, TAF4B, TGFBR3, TMEM25, TMTC3, TOMM40L, TRIM23, TRIM44, TRIQK, TTC39B, TTR, TUFT1, TUSC2, UBASH3B, UBE2K, USP25, VCPIP1, WWC1, YWHAG, ZC3H6, ZCCHC2, ZNF142, ZNF324, ZNF609
Column: 41420_2022_1035_MOESM2_ESM.xls-Table_S1-starBase_mirDIP_GSE50161
Caption: genes respectively (Fig. 3A–C). After intersection, 141 candidate genes were obtained (Fig. 3D, Table **S1**)  Table S1

Genes (75): ACSF2, ADD1, AFF3, AGPAT3, AKT3, ANKRD12, ARFGEF2, ARHGAP21, ATE1, CAPN3, CCNY, CD99L2, CDK18, CLIP4, CLSTN2, COLGALT2, EEIG1, ENSA, GCNT4, GFRA1, GNG2, GOLGA8A, GPAM, GPRASP3, HIF1AN, IKZF5, INPP1, KIAA0232, KIAA0930, LETMD1, LPIN1, MAN2A2, MAP1S, MEAF6, MPPE1, MPRIP, MRTFB, MVB12B, MYH10, NCOA1, NDFIP2, NFAT5, NHS, NTRK2, NXPE3, OLA1, OXR1, PAAF1, PDPK1, PLXNA1, PRR3, PRRC2B, PSEN1, PTBP2, PTER, PTGR3, PTPDC1, RYBP, SAMD12, SEMA4D, SFRP1, SHF, SIRT3, SLC39A10, SLC9A7, SLIT1, SPTBN1, SUDS3, SUPT3H, TPM3, TSC22D2, TULP4, VPS9D1, WAC, ZNF236
Column: 41420_2022_1035_MOESM2_ESM.xls-Table_S1-starBase_mirDIP_GSE104291
Caption: genes respectively (Fig. 3A–C). After intersection, 141 candidate genes were obtained (Fig. 3D, Table **S1**)  Table S1

Genes (14): ACHE, ADARB1, BAIAP2, C14orf132, CTNND2, DUSP3, ENPP4, ITPK1, PCP4, PITPNA, SPOCK1, THY1, TUBB2A, ZBTB7A
Column: 41420_2022_1035_MOESM2_ESM.xls-Table_S1-starBase_GSE12657_GSE50161
Caption: genes respectively (Fig. 3A–C). After intersection, 141 candidate genes were obtained (Fig. 3D, Table **S1**)  Table S1

Genes (24): ABCA5, ACACB, ARK2C, BCL11B, C6orf136, CYP26B1, DNAJA4, DNAJB14, FBXL16, FBXW4, GDAP1, NDRG3, PDK2, PELI3, PRXL2B, RASGEF1A, SLC25A22, SLC66A2, SPRYD3, ST6GALNAC6, STMN3, SYT13, TOLLIP, VSTM2L
Column: 41420_2022_1035_MOESM2_ESM.xls-Table_S1-starBase_GSE50161_GSE104291
Caption: genes respectively (Fig. 3A–C). After intersection, 141 candidate genes were obtained (Fig. 3D, Table **S1**)  Table S1

Genes (33): ACOT8, ASS1, ASXL3, ATP6V1H, CTNNA2, CYLD, DAPK1, DUSP7, ELAVL4, EPHA5, GPR6, GRIA1, HECTD4, IQSEC3, LRRTM2, MAP3K5, MEF2A, NDEL1, NELL2, NISCH, NR3C2, PDE1B, PLCH2, R3HDM1, RABGAP1L, SLITRK5, SORBS2, SOSTDC1, STAU2, SV2C, USP12, WDR7, ZNF248
Column: 41420_2022_1035_MOESM2_ESM.xls-Table_S1-mirDIP_GSE12657_GSE50161
Caption: genes respectively (Fig. 3A–C). After intersection, 141 candidate genes were obtained (Fig. 3D, Table **S1**)  Table S1

Genes (20): ADD2, AGAP1, ATP6V1C1, CACNA1C, CLASP2, FUT8, GPM6A, GSTM3, KCNJ10, LHX2, LMO4, MAPRE2, NTRK3, PDE4DIP, RASGRF1, RBFOX2, SHC3, SMARCA2, TNPO2, TUSC3
Column: 41420_2022_1035_MOESM2_ESM.xls-Table_S1-mirDIP_GSE12657_GSE104291
Caption: genes respectively (Fig. 3A–C). After intersection, 141 candidate genes were obtained (Fig. 3D, Table **S1**)  Table S1

Genes (179): ABTB3, ACSBG1, ADAM11, ADARB2, AKAP5, AMER2, AMIGO1, ANKDD1A, ANKH, ANKS1B, ANO4, ARHGAP20, ARHGAP26, ARRDC2, ASPA, ASPNAT, BRSK1, C11orf87, C12orf76, C1orf115, CA10, CACNA1B, CACNA1D, CACNA1E, CACNG2, CDH8, CEND1, CHRM1, CNRIP1, CNTNAP1, CPEB1, CREG2, CYP4X1, DAAM2, DAB1, DACH2, DIRAS2, DLGAP2, DNAL1, DOK6, DPP10, DRP2, EFNA5, EFR3B, EIF4E3, ERICH3, EVL, EXOC6B, FAM241B, FAXC, FNDC9, FOXP1, FSTL5, GABRB2, GALNT14, GOLGA7B, GPR12, GPR158, GPR26, GPR83, GPR85, GRP, HMGCLL1, HPCAL4, IGIP, ILRUN, IRAG1, KCNA1, KCNB2, KCNIP4, KCNMA1, KCNMB4, KCNQ5, KCTD16, KCTD4, KIAA1549L, KRT222, LDB3, LHPP, LMTK2, LRFN5, LRRC3B, LRRC4, LRRC7, MACROD2, MAFG, MAP6, MAP7D2, MAPK11, MAPK8, MBLAC2, MCHR2, MCTP1, MICU3, MLLT6, MMD2, MPPED1, MTA3, MTUS2, NALCN, NBEA, NCS1, NDST3, NEGR1, NEUROD6, NGB, NRIP2, NRIP3, PEX5L, PGBD5, PHACTR1, PIGZ, PLCXD3, PLEKHA1, PLEKHA5, POU6F1, PPP1R21, PPP2R2C, PPP4R4, PRKCE, PRMT8, PRRG3, RAB11FIP4, RBFOX1, RCAN3, RIC3, RNF112, RNFT2, RXFP1, RYR3, SCAI, SCN3B, SEC14L5, SEC61A2, SGIP1, SHISA7, SHISAL1, SLC17A6, SLC24A2, SLC24A4, SLC7A14, SLITRK1, SLITRK4, SMIM17, SMIM43, SOCS7, SOHLH1, SORCS1, ST8SIA3, STOX1, STX1B, STXBP5, STXBP5L, SYNE1, SYNPR, SYT9, TACC1, TBC1D24, TCERG1L, TDRD6, TENM1, TENM2, TENM3, TMEFF2, TMEM130, TMEM178A, TMTC1, TRPM3, TTBK2, UNC13C, UNC80, VAT1L, VSTM2A, WDR17, WFS1, XKR4, ZC3H12B, ZNF385B, ZNF540
Column: 41420_2022_1035_MOESM2_ESM.xls-Table_S1-mirDIP_GSE50161_GSE104291
Caption: genes respectively (Fig. 3A–C). After intersection, 141 candidate genes were obtained (Fig. 3D, Table **S1**)  Table S1

Genes (247): ABLIM3, ACOT7, ACTL6B, ADGRB2, ADGRB3, ADGRL1, ADIRF, AJAP1, ALDH2, ALDH6A1, ALDOC, AMPH, ANO3, APLP1, ARHGAP44, ASPHD1, ATP1B1, ATP8A1, ATP8A2, B3GALT2, BASP1, BCAS1, BCL2L2, BMERB1, BRINP1, BTBD8, CA11, CA4, CACNB1, CACNB3, CACNG3, CADM3, CALB1, CAMK1G, CAMK2B, CAMK2G, CAMKK2, CCK, CCKBR, CD200, CDH12, CDH22, CELF3, CEP170B, CGREF1, CHD3, CHD5, CHGA, CHGB, CHRM3, CLDN10, CLIP3, CLSTN3, CLTB, CNTN2, CPNE6, CRH, CRHBP, CRYM, CYRIA, DDN, DGKZ, DHCR24, DLG4, DLGAP1, DMTN, DOC2A, DOCK9, DTNB, DYNC1I1, EFHD1, ELAVL3, ENPP2, ENTREP2, EPHB6, FAIM2, FAM131A, FAM234B, FAM50B, FGF9, FGFR2, FGFR3, FKBP1B, FKBP8, FRMPD4, FRRS1L, FXYD1, GABARAPL1, GABRA1, GABRA2, GABRA5, GABRD, GABRG2, GNAI1, GOT1, GPR162, GPRASP1, GRIN1, GRM3, GUCY1A1, GUCY1B1, HAGH, HPCA, HPCAL1, ICAM5, INPP5A, IQSEC2, ITPKA, ITPR1, KCNAB1, KCNB1, KCNJ4, KCNJ9, KCNQ2, KIF3C, KIF5A, KIF5C, KLK6, L1CAM, LANCL1, LARGE1, LDOC1, LGI1, LMTK1, LYRM9, MAG, MAPK8IP2, MAPRE3, MAST3, MCF2, MDH1, MINK1, MLLT11, MOBP, MOG, MPP2, MRAS, MYO16, MYRIP, NALF1, NDRG4, NECAB2, NEFH, NEFL, NEFM, NEUROD2, NKRF, NMNAT2, NOS1AP, NPY, NR4A2, NRGN, NRXN2, NTSR2, NUDT3, OAT, OPTN, OSBPL1A, PAK5, PALM, PDE2A, PDYN, PENK, PGAP4, PHYHIP, PLP1, PLPPR4, PNMA2, PNOC, PPFIA4, PPP1R1A, PRKAR2B, PRKCG, PRKCZ, PRSS2, PRSS3, PSD, PTGDS, PTPN20, PTPRN2, R3HDM2, RAB33A, RAB3A, RAB40B, RAP1GDS1, RASGRP1, RASL10A, RBP4, REEP1, RGS7, RHOBTB2, RIMBP2, RIPOR2, RND1, RTN1, RTN2, RUNDC3B, RYR1, S100A1, SCN2B, SEMA3C, SERPINI1, SGSM2, SH3GL2, SLC12A5, SLC17A7, SLC25A4, SLC30A3, SLC4A3, SLC8A2, SNCB, SPINT2, SPOCK2, SPOCK3, SST, SSTR2, ST18, STUM, STXBP1, SYNGR1, SYNJ2, SYP, SYT5, TAC1, TAGLN3, TBC1D9, TEF, TIAM1, TOM1L2, TSPAN5, TSPAN7, TSPOAP1, TSPYL2, TUBA4A, TUBB4A, UCHL1, ULK1, UNC13A, USP11, VAMP2, VIPR1, VSNL1, WASF1, WASF3, WNT10B, ZBTB16, ZFYVE9
Column: 41420_2022_1035_MOESM2_ESM.xls-Table_S1-GSE12657_GSE50161_GSE104291
Caption: genes respectively (Fig. 3A–C). After intersection, 141 candidate genes were obtained (Fig. 3D, Table **S1**)  Table S1

Genes (34): ABCB9, ACVR1B, AKAP11, BLCAP, CCSER2, CDK14, CHRD, CX3CL1, DIXDC1, DNM1L, EPHA4, FAM169A, JADE2, KCND3, KIF1B, MAN1A1, MEGF9, MN1, MTMR9, NECAP1, NRXN1, OPA1, PCDH9, PHLPP2, PLCH1, PLCL2, PPM1E, PURA, RALGPS1, RANGAP1, SEMA4F, SRGAP3, STX7, TBPL1
Column: 41420_2022_1035_MOESM2_ESM.xls-Table_S1-starBase_mirDIP_GSE12657_GSE50161
Caption: genes respectively (Fig. 3A–C). After intersection, 141 candidate genes were obtained (Fig. 3D, Table **S1**)  Table S1

Genes (29): AAK1, ACTR1A, ADD3, ARF3, ARHGAP35, ARHGEF11, ATP2B1, ATP6V1A, BCL11A, BLTP1, C1orf21, CDC42, CELSR2, DNAJB2, EGR3, EPS15, GLS, LPGAT1, MAP2, MAP2K1, MBP, MNT, NPTX2, PRDM2, SC5D, SCD, SECISBP2L, SLC1A4, TF
Column: 41420_2022_1035_MOESM2_ESM.xls-Table_S1-starBase_mirDIP_GSE12657_GSE104291
Caption: genes respectively (Fig. 3A–C). After intersection, 141 candidate genes were obtained (Fig. 3D, Table **S1**)  Table S1

Genes (147): ABLIM1, ACVR1C, ACVR2A, AGPAT4, APC, ATF7IP2, B4GALT6, BHLHE22, BTRC, CAB39L, CACNA2D3, CAMK1D, CCBE1, CCDC85A, CCDC92, CCP110, CDC42SE2, CDIP1, CELF2, CELSR3, CHIC1, CLCN6, CMIP, CMTM4, CNST, CSMD1, DAB2IP, DENND5B, DGKE, DNAAF9, DNAJC27, DNAJC5, DNAJC6, DOCK5, DRD1, EEIG2, EHD3, ELAPOR1, ELAPOR2, ELFN2, ELOVL4, FAM184A, FAM217B, FAM219A, FBXW7, FLRT3, FNBP1, FOSB, FUT1, GDA, GFOD1, GREM1, HECW2, HERC1, HHIP, HOOK1, HS6ST3, HSPH1, HTT, HYCC2, JPH1, KCTD1, KIF1A, KLHL2, KLHL3, KSR2, LIMCH1, LONRF2, MAL2, MAP1B, MEF2D, MFSD6, MPP7, MTCL1, MTURN, NAP1L2, NAP1L5, NAPB, NCEH1, NECAB1, NIPA1, NKIRAS1, NLK, OLFM3, PAIP2B, PAK6, PALM2AKAP2, PCDHAC2, PDP1, PDXK, PGM2L1, PITPNM2, PLXNA2, PPM1K, PPP1R9A, PRICKLE2, RAB15, RAB3B, RELN, REPS2, RIMS1, RIMS4, RMND5A, RNF220, RSPO2, RSPO3, SCN1A, SGTB, SH3BGRL2, SH3PXD2A, SHANK3, SIRPA, SLC35F3, SLC6A1, SLC6A17, SLCO3A1, SMIM13, SNCA, SOWAHA, SRCIN1, SSTR1, ST6GALNAC3, STEAP2, STMN1, STOX2, STXBP6, STYK1, SYBU, SYT4, TECPR2, THRB, TLCD4, TMEM150C, TMEM170B, TMOD2, TP53INP2, TSC1, TUB, UBR3, UNC5D, WNK2, YPEL1, YPEL2, YPEL3, ZBTB4, ZDBF2, ZRANB1
Column: 41420_2022_1035_MOESM2_ESM.xls-Table_S1-starBase_mirDIP_GSE50161_GSE104291
Caption: genes respectively (Fig. 3A–C). After intersection, 141 candidate genes were obtained (Fig. 3D, Table **S1**)  Table S1

Genes (28): ABR, ATP2B2, ATP6V1E1, BCR, CALB2, CBX7, CDH13, CNTN1, COBL, CTIF, DIP2C, ENO2, HABP4, IPCEF1, MACIR, NCDN, NEURL1, NPTX1, PCSK2, PIP5K1C, PPP1R13B, PRKAR1B, RAB11FIP5, RGS4, SCAMP5, SNPH, TBC1D30, TYRO3
Column: 41420_2022_1035_MOESM2_ESM.xls-Table_S1-starBase_GSE12657_GSE50161_GSE104291
Caption: genes respectively (Fig. 3A–C). After intersection, 141 candidate genes were obtained (Fig. 3D, Table **S1**)  Table S1

Genes (114): ADAM22, ADCY2, AKAP6, ANK3, AP3B2, APBA2, ASIC2, ATP2B3, ATP6V1G2, BIN1, BRSK2, BTBD3, C1orf216, CABP1, CACNA2D1, CACNB4, CADPS, CAMK2A, CBX6, CDH18, CHN1, CLCN4, CNKSR2, CPLX2, CYFIP2, DGKB, DLG2, DNM1, DOCK3, EPB41L3, ERC2, FAAH, FAM107A, FAM149A, FGF12, FUT9, FXR2, GABBR1, GABRB3, GAD1, GAD2, GAS7, GLRB, GNAZ, GPC5, GRIA2, GRIN2A, GRM1, HDAC5, HLF, HTR2A, KALRN, KBTBD11, KCNJ3, KCNJ6, KIAA0319, LMO3, MAL, MAP1A, MAPK10, MAPK8IP3, MXI1, MYT1L, NAP1L3, NAPG, NEDD4L, NELL1, PAK3, PARM1, PCLO, PEG3, PIP4K2A, PPFIA2, PPP3CA, PPP3CB, PREPL, PRKACB, PTK2B, PTPRD, PTPRT, QDPR, RALYL, RAP1GAP, RAP1GAP2, RAPGEF4, RCAN2, RUNDC3A, RUNX1T1, RUSC2, RYR2, SCN2A, SIK3, SLIT3, SNAP91, SPRYD7, SPTAN1, STAT4, STMN2, SV2B, SYN2, SYNGR3, TBR1, THRA, TLN2, TMEM151B, TPPP, TSPYL4, TSPYL5, VIP, WIF1, XK, ZNF365, ZNF536, ZNF804A
Column: 41420_2022_1035_MOESM2_ESM.xls-Table_S1-mirDIP_GSE12657_GSE50161_GSE104291
Caption: genes respectively (Fig. 3A–C). After intersection, 141 candidate genes were obtained (Fig. 3D, Table **S1**)  Table S1

Genes (141): ADCY1, AGTPBP1, ALDH5A1, AMPD2, ANK2, ANKRD46, ARHGAP32, ARHGEF9, ATP1A2, ATP6V0A1, ATP9A, ATRNL1, BCL7A, BDNF, BSN, CACNB2, CAMK4, CAMTA2, CAP2, CBFA2T3, CDK5R1, CDS1, CHN2, CHST1, CLSTN1, CNTNAP2, CPEB3, CRY2, DDHD2, DLG3, DNM3, EDIL3, EFR3A, ELAVL2, ELMO1, ENC1, ENTPD6, EPB41L1, ERBB4, EZH1, FAM171A1, FBXL2, FGF13, GABBR2, GNB5, GRAMD1B, GRM5, HIVEP2, HOMER1, HSPA12A, IDS, INA, INPP4A, IQSEC1, KCNAB2, KCNK1, KIAA0513, KIF21B, KIF3A, KLHDC3, LDLRAD4, LRRC8B, LZTS3, MADD, MAP2K4, MAP3K9, MAPK9, MAPT, MBNL2, MEF2C, MGLL, MICAL2, MOAP1, MYCBP2, MYO5A, NAV3, NEBL, NIPAL3, NPTN, NPTXR, NRXN3, NUAK1, OLFM1, OPCML, OXCT1, PAK1, PCDH7, PDE1A, PDE8B, PINK1, PIP4K2B, PIP5K1B, PKP4, PLCB1, PLK2, PPIP5K1, PPM1H, PPP1R12B, PPP1R16B, PPP3R1, PRKCB, PSD3, PTPN3, RAB11FIP2, RAB6B, RAPGEF2, RAPGEF5, RIMS2, RIMS3, RPS6KA2, RPS6KA5, SATB1, SCG5, SH3BP5, SH3GL3, SHANK2, SLC1A2, SLC6A15, SLC9A6, SLIT2, SLK, SNAP25, SNCG, SPATA2, SSX2IP, STX1A, SULT4A1, SV2A, SYNJ1, SYT1, TRIM2, TRIM37, TSPYL1, TTC9, ULK2, UROS, USP46, WDR47, ZBTB18, ZER1, ZMYND11
Column: 41420_2022_1035_MOESM2_ESM.xls-Table_S1-starBase_mirDIP_GSE12657_GSE50161_GSE104291
Caption: genes respectively (Fig. 3A–C). After intersection, 141 candidate genes were obtained (Fig. 3D, Table **S1**)  Table S1

Paper: PMC9107457 (part 2 of 2)
